Gene lists read by software from the paper's tables and supplementary files (Rummagene). Names were converted to human gene symbols, whatever the organism studied; row order is not kept.

Genes (6): TLR4, STXBP5L, AP3S2, AQP2, AZIN1, TRPM5
Column: v1.xml-Table_1-Gene

Paper: PMC2883297
